Paper: PMC11452520
Source: Rummagene, which extracts columns of genes from supplementary tables. Genes are given as human symbols even where the study used another organism, and not in the table's order.

Column: 41467_2024_53006_MOESM3_ESM.xlsx-S_Fig_7C-Relative_mRNA_level; 41467_2024_53006_MOESM3_ESM.xlsx-S_Fig_7D-Relative_mRNA_level
Genes (5): SLC2A1, IL1B, MDM2, LDHA, CCL2

Column: 41467_2024_53006_MOESM3_ESM.xlsx-S_Fig_14F-Relative_mRNA_level
Genes (7): IL1B, CCL2, LDHA, HK2, IL6, MDM2, SLC2A1
